Source: Rummagene, which extracts columns of genes from supplementary tables. Genes are given as human symbols even where the study used another organism, and not in the table's order.

Genes (8): PAX4, CHGA, NEUROD1, SST, GIP, NEUROG3, CCK, PDX1
Column: 41467_2021_27901_MOESM4_ESM.xlsx-Figure_1b-Unnamed_0; 41467_2021_27901_MOESM4_ESM.xlsx-Figure_2b-Unnamed_0; 41467_2021_27901_MOESM4_ESM.xlsx-Figure_3b-Unnamed_0; 41467_2021_27901_MOESM4_ESM.xlsx-Figure_5a-Unnamed_0

Genes (7): PYY, GCG, PAX4, NEUROD1, CHGA, NEUROG3, SST
Column: 41467_2021_27901_MOESM4_ESM.xlsx-Figure_8b-Unnamed_0

Genes (5): LYZ, ALPI, ATOH1, MUC2, LGR5
Column: 41467_2021_27901_MOESM4_ESM.xlsx-Supplementary_Figure_1a-Unnamed_0; 41467_2021_27901_MOESM4_ESM.xlsx-Supplementary_Figure_2c-Unnamed_0; 41467_2021_27901_MOESM4_ESM.xlsx-Supplementary_Figure_3b-Unnamed_0; 41467_2021_27901_MOESM4_ESM.xlsx-Supplementary_Figure_8a-Unnamed_0

Genes (7): NEUROG3, SST, NEUROD1, CHGA, GIP, GATA4, PDX1
Column: 41467_2021_27901_MOESM4_ESM.xlsx-Supplementary_Figure_2a-Unnamed_0

Genes (6): NEUROD1, SST, GIP, NEUROG3, CHGA, PDX1
Column: 41467_2021_27901_MOESM4_ESM.xlsx-Supplementary_Figure_6a-Unnamed_0

Paper: PMC8752608
